Source: Rummagene, which extracts columns of genes from supplementary tables. Genes are given as human symbols even where the study used another organism, and not in the table's order.

Genes (201): ABTB2, ACAA1, ADA, ADM, AEBP1, AHSP, ALPL, ANKRD22, ANO5, ANXA3, AREG, ARG1, ASPM, ASPRV1, BAMBI, BATF2, BAX, BEX2, BIRC5, BMX, BPI, BTNL3, BTNL8, BUB1B, C1QA, C1QB, C1QC, C2, C4BPA, C7orf25, CA1, CA4, CACNG6, CATSPERT, CAVIN3, CCL2, CCN2, CCNA2, CCNB1, CCNB2, CCR9, CD177, CDC45, CDC6, CDKN3, CDRT15L2, CDT1, CEP55, CES1, CHI3L1, CMPK2, CMTM2, CNTNAP3, CNTNAP3B, CPNE9, CRACR2A, CXCL1, CXCR1, CXCR2, CYP1A2, CYP4F3, CYSTM1, DAAM1, DDX19A, DEFA3, DEFA4, DHRS9, DIRAS1, DLGAP5, DSCAML1, EGR1, EGR2, ESPL1, ETV7, FAM177B, FAXDC2, FCER1G, FCGR1A, FCGR3B, FFAR2, FHDC1, FN1, FOLR3, GINS2, GSTA1, HARBI1, HBD, HBG1, HBZ, HGD, HLA-DQA2, HLA-DRB4, HMMR, HSD17B3, HSPA6, IFI27, IFI44, IFI44L, IFIT1, IFIT3, IFITM3, IGFL2, IL1R2, INSL3, ISG15, ITGB4, KCNJ15, KCNJ2, KCNMA1, KIF11, KIF4A, KIR2DL4, KIR2DS5, KREMEN1, KRT1, KRT23, LETM2, LIN7A, LRG1, LRRC4, LTF, MACROD2, MCM10, MET, MGAM, MKI67, MME, MMP25, MMP8, MMP9, MND1, MPO, MT2A, MTARC1, MX1, MYL4, NDUFAF6, NOP16, NRARP, OIP5, OTOF, PBK, PCLAF, PGLYRP1, PHOSPHO1, PI4KA, PLIN4, PLK1, PPIL6, PRDM16, PRUNE2, PSMD4, RBP1, RNASE1, RNF17, RNF182, RPGRIP1, RPH3A, RPL37A, RSAD2, S100A9, S100P, SAXO2, SDC3, SELENBP1, SERINC2, SIGLEC1, SIGLEC14, SIGLEC5, SKA1, SLC26A8, SLPI, SNAI1, SNCB, SNX7, SOCS3, SPESP1, STOX1, TBX15, TBXT, TECPR1, TEKTIP1, TEPSIN, THEM5, TIMD4, TMT1B, TNFAIP6, TNFRSF10C, TNFSF11, TNNC2, TOP2A, TPX2, TYMS, UBB, UHRF1, UNC13B, USP18, WNT16, YEATS2, ZKSCAN4, ZNF202
Column: pone.0134990.s001.doc-0-Gene_Symbol
Caption: in T2D vs. control were identified differentially expressed, as shown in Table A in **S1 File**  Contains Table A.The identified differently expressed genes in RA vs. Control, Table B. The identified differently expressed genes in T2D vs. Control, Table C. The commonly shared identified differently expressed genes between RA vs. Control and T2D vs. Control.(DOC)  Click here for additional data file

Genes (105): ABCA13, ADAM23, ADCY6, ADRA2A, AHSP, AMH, ARG1, ARHGEF10, ARHGEF25, AZU1, BMX, BOK, BPI, BTNL3, C4BPA, C7, CA1, CA4, CALML6, CAMP, CARD6, CD177, CEACAM8, CLEC4F, COLGALT2, CRISP3, CSMD1, CTSG, CYB5R2, CYP4F12, CYP4F3, DEFA1, DEFA4, DYNLT5, E4F1, EFNA5, EHHADH, EPB42, EREG, EVPL, FAM161B, FAT4, FOLR3, GFRA2, GIPC3, GPR34, GYPA, H1-4, HBD, HBG1, HBG2, HLA-DQA2, HOXC5, IFT140, IL1B, ITGAD, ITGB4, KHDRBS2, KIF19, KIR2DL5B, KIR3DL1, LCN2, LTF, MMP8, MMP9, MPO, MT2A, MYL4, MYOM2, NRARP, NXF3, OLFM4, OLFML2B, OLR1, P2RX6, PCDHB9, PDGFRB, PGLYRP1, PLAAT2, PLCH1, PODN, PPP2R2B, PRRT4, PRSS57, RBP1, RETN, RNF17, RNF182, S100P, SAMD14, SCN3A, SELENBP1, SGCD, SLC16A10, SLC26A8, SLC44A5, SLC4A1, SMKR1, SNAI1, SOBP, SYT6, TCN1, TRIM10, WDR49, ZNF630
Column: pone.0134990.s001.doc-1-Gene_Symbol

Genes (30): AHSP, ARG1, BMX, BPI, BTNL3, C4BPA, CA1, CA4, CD177, CEACAM8, CYP4F3, DEFA1, DEFA4, FOLR3, HBD, HBG1, HLA-DQA2, ITGB4, LTF, MMP8, MMP9, MPO, MT2A, MYL4, RBP1, RNF17, RNF182, S100P, SELENBP1, SNAI1
Column: pone.0134990.s001.doc-2-Gene_symbol

Paper: PMC4529222
